Gene lists read by software from the paper's tables and supplementary files (Rummagene). Names were converted to human gene symbols, whatever the organism studied; row order is not kept.

Genes (147): AGR2, AQP5, ARF5, ARF6, ARL6IP4, ATP5F1D, ATP5F1E, ATP5IF1, ATP5ME, CALB1, CDC42BPA, CDH17, COX6B1, COXFA4L3, CRIP1, CYBA, DACH1, DENND4C, DPM3, EIF3J, ELOB, EPB41L4B, ESRP1, FABP5, FBL, FCGBP, FERMT1, FTH1, FTL, GAPDH, GGH, GMDS, GOLGA4, H1-4, H1-5, H2AC12, H2AC14, H2AC17, H2AC20, H3C4, H4C3, HMGB1, HNRNPAB, KRTCAP2, LEFTY1, LGR5, LSM7, MBNL1, MIF, MPP7, MRPL12, MRPL28, MRPL52, MRPL54, MRPS34, MT-ATP6, MT-ND2, MT-ND4L, MUC2, NCOR1, NDUFB7, NDUFS6, NFE2L2, NME2, NUDC, NUPR1, OLFM4, PA2G4, PDLIM5, PHPT1, PIGR, PLCB4, POLR2I, POLR2L, PPARG, PRELID2, PRMT1, PTMS, PTPRN2, RAB5IF, RHOBTB3, ROCK2, RPL12, RPL18, RPL18A, RPL28, RPL29, RPL32, RPL34, RPL35, RPL35A, RPL36, RPL37, RPL37A, RPL38, RPL39, RPL6, RPL8, RPL9, RPLP1, RPS14, RPS15, RPS15A, RPS17, RPS19, RPS21, RPS24, RPS25, RPS26, RPS27, RPS28, RPS5, RPS9, RTN4, SELENOF, SERBP1, SERF2, SLC25A6, SLIRP, SMIM22, SMOC2, SNRPD2, SOD3, SPINK4, SPINT2, SSR4, STARD10, SYNPR, TACC2, TBC1D12, TESC, TFF3, TGOLN2, TIMM13, TKT, TMEM131, TMEM160, TMEM258, TMSB10, TOMM20, TTC3, TUBB4B, UBA52, UBL5, UQCR10, UQCRQ, UTRN
Column: 44321_2024_23_MOESM11_ESM.xlsx-TA1-gene

Genes (132): AATF, AGR2, ALYREF, ANP32B, ATP2B1, ATP5F1E, ATP5ME, BRI3, BRIP1, BTF3, CDS1, CENPV, CEP152, CFAP298, CHPT1, CNPY2, COX6B1, COX7A2L, CREBBP, CTDNEP1, CUL5, CYB5A, CYP51A1, DAZAP1, DEK, DNASE2, EBAG9, EEF1E1, EIF4G3, FANCI, FCGBP, FERMT1, FTH1, FTL, GGH, GNAS, GOLPH3, H1-0, H1-4, H1-5, H2AC11, H2AC12, H2AC14, H2AC17, H2AC20, H2AX, H2AZ1, H3-3B, H3C4, H4C3, HACD2, HIGD1A, IARS1, JTB, KARS1, KHSRP, LCN2, LGALS1, LRRC75A, LSM7, MACROH2A1, MAL2, MIF, MRPS5, MT-ATP8, MT-ND1, MT-ND2, MT-ND4, MT-ND4L, MT-ND5, MTDH, MTHFD2, MUC2, NAP1L1, NCOR1, NUPR1, PABPC1, PCLAF, PCNA, PHF5A, PTBP3, RAC1, RBFOX2, RNGTT, RPL18A, RPL22, RPL28, RPL29, RPL32, RPL34, RPL35, RPL35A, RPL36, RPL37, RPL37A, RPL38, RPL39, RPL9, RPLP1, RPS14, RPS15, RPS18, RPS19, RPS20, RPS21, RPS24, RPS27, RPS28, RPS29, RTN4, S100A6, SCD, SELENOH, SERF2, SLC25A5, SMIM22, SPCS1, SPINK4, SUMO2, TAF9, TFF3, TKT, TMBIM4, TMEM258, TMSB10, TOMM20, UBE2D3, UBE2Q2, YWHAE, YWHAG, ZG16, ZWINT
Column: 44321_2024_23_MOESM11_ESM.xlsx-TA2-gene

Genes (79): ACAT2, AGR2, AQP5, ARF5, ARL6IP4, ATP5F1E, ATP5MF, CLDN3, CRIP1, CYBA, DACH1, DPM3, EIF4G2, ELOB, ENO1, FCGBP, FDPS, FERMT1, FTL, GAPDH, H1-4, H2AC20, H3-3B, H4C3, KRTCAP2, LMAN2, LSM7, MIF, MRPL52, MRPS5, MT-ATP8, MT-ND4L, NAA38, NDUFA1, NDUFB7, NUPR1, PDIA3, PPDPF, PRMT1, PTMS, ROMO1, RPL18, RPL18A, RPL28, RPL29, RPL34, RPL35, RPL35A, RPL36, RPL37, RPL37A, RPL39, RPL9, RPLP1, RPS14, RPS15, RPS18, RPS21, RPS27, RPS28, RRBP1, RTN4, SLIRP, SMIM22, SMOC2, SNRPD2, SOD3, SYAP1, TECR, TFF3, TMEM258, TMSB10, TOMM20, TSTD1, UBA52, UBE2V1, UBL5, UQCRC1, UQCRQ
Column: 44321_2024_23_MOESM11_ESM.xlsx-TA3-gene

Genes (130): ANKH, ANKRD11, ARF5, ATP5F1E, ATP5IF1, ATP5MF, BRI3, BSG, C19orf33, CA9, CALB1, CENPV, CKB, CLDN3, CLIC1, CNPY2, COG5, COX5B, COX6B1, COX7A2L, CPA6, CRIP1, CYB5A, CYBA, DPM3, EGLN3, EIF3A, EIF4G3, ELOB, ENO1, ETFB, FAM120A, FASN, FCGRT, FDPS, FERMT1, FTH1, FTL, FXYD3, GAPDH, GCSH, GLIS3, GOLGA4, GPX2, H1-2, H1-3, H1-4, H2AC20, H4C3, HNRNPAB, HSPA5, IDH3G, IQGAP2, JTB, KRTCAP2, L1TD1, LRATD1, LRRC75A, LRRFIP2, LSM7, MIF, MRPL28, MRPL52, MT-ATP8, MT-ND2, MT-ND4L, MT-ND6, MTHFD2, MUC12, NAA38, NASP, NDUFA1, NDUFA3, NDUFB7, NDUFC2, NME2, NUPR1, PABPC1, PCBP2, PDIA3, PHF14, PHPT1, POLR2I, POLR2L, PRDX1, PRDX2, PRKCE, PRSS3, PTBP3, PTMS, RAB5IF, RBM47, REPIN1, ROMO1, RPL13A, RPL18A, RPL28, RPL29, RPL34, RPL35, RPL35A, RPL36, RPL37, RPL37A, RPL39, RPL9, RPS15, RPS20, RPS21, RPS27, RPS28, RTN4, S100P, SLC25A3, SLC25A5, SLC38A1, SLIRP, SMIM22, SMOC2, SOD3, SSR4, STEAP1B, SUMO2, TFF3, TMEM258, TMSB10, TTC3, UBA52, ZFAND3, ZG16
Column: 44321_2024_23_MOESM11_ESM.xlsx-eCL-gene

Genes (146): ACAA1, ACTG1, ADD3, ANGPTL4, AREG, ARF4, ARF5, ARHGAP26, ARL6IP4, ATF3, C19orf33, CALM1, CCND1, CENPV, CKB, CLDN3, CLDN7, CLIC1, COPE, COXFA4L3, CPA6, CRIP1, CTSD, DBI, DDIT4, DDX24, DPM3, ECH1, EDF1, EFCAB14, EIF4G3, ELOB, FAM120A, FCGBP, FERMT1, FHL2, FRYL, FXYD3, GAPDH, GDF15, GGH, GLCE, GNAS, GPA33, GPX4, GSN, H1-2, H1-4, H4C3, HM13, HNRNPA2B1, HSPE1, IER3, KRT18, KRT19, KRT8, KRTCAP2, LAMB3, LMNA, LRBA, LRRFIP2, LYPLA1, LYZ, MAP2K2, MBNL1, MBOAT2, MCTP2, MGST1, MICOS10, MIF, MLEC, MRPS5, MT-ATP6, MT-CO2, MT-CYB, MT-ND2, MT1X, MUC2, NAALADL2, NDRG1, NDUFB4, NDUFC2, NETO2, NUPR1, PANK3, PAPSS2, PCK1, PDXK, PLCB4, POLR2I, PPARGC1A, PRELID2, PSMD4, QTRT1, RALGAPA2, REG4, RFX7, RPL18, RPL18A, RPL23A, RPL28, RPL29, RPL34, RPL35, RPL35A, RPL36, RPL36A, RPL37, RPL37A, RPL38, RPL39, RPL9, RPLP1, RPS15, RPS19, RPS2, RPS21, RPS27, RPS28, RPS9, SCP2, SLC44A1, SMIM22, SPINK4, SQSTM1, SRPK1, SSR4, ST3GAL4, STARD10, STRBP, TCF12, TFF3, TJP1, TKT, TMEM123, TMEM167A, TMEM258, TNFRSF12A, TNFRSF21, TNRC6B, TSEN2, TTC3, UBC, UQCRC1, USP25, ZG16
Column: 44321_2024_23_MOESM11_ESM.xlsx-cCL-gene

Genes (95): ACTR2, AGR2, ARL6IP4, ATP5IF1, ATP6V1G1, B2M, C12orf57, C12orf75, CA8, CA9, CEACAM5, CEACAM6, CFL1, CKB, CLDN3, COX6B1, CRIP1, CTSE, CYSTM1, DPM3, EIF4G2, ENO1, FAIM2, FCGRT, FTL, GAPDH, GPX2, H1-4, H2AC20, H3-3B, H4C3, HILPDA, IFI27, JTB, KRT6B, LGR5, LSM7, LTB, LYPLA1, MACROH2A1, MIF, MMP7, MOB1A, MT-ATP8, MT-CO1, MT-ND2, MT-ND4L, MT-ND6, MUC2, NDUFC2, NUPR1, PABPC1, PERP, PLA2G2A, PRDX2, PRKCSH, PSMA7, PTMS, QTRT1, RETNLB, RNF7, RPL18A, RPL28, RPL29, RPL34, RPL35, RPL35A, RPL36, RPL37, RPL37A, RPL39, RPL9, RPLP1, RPS15, RPS21, RPS27, RPS28, RTN4, S100A11, SLC25A3, SMOC2, SNORC, SOD3, SPINK4, STEAP1B, SUMO1, SUMO2, TCEA3, TFF3, TKT, TMEM258, TMSB10, UQCRC1, ZFP36L1, ZG16
Column: 44321_2024_23_MOESM11_ESM.xlsx-ncCL-gene

Genes (83): ARHGAP26, ARL6IP4, ATP5F1E, ATP5ME, CEACAM5, CEACAM6, CLDN3, COX6B1, COX7C, CRIP1, CYBA, ELOB, FCGBP, FER1L6, H1-4, H2AC17, H2AC20, H4C3, KDELR2, KRTCAP2, LSM7, MIF, MRPL52, NDUFB7, NDUFS5, NUPR1, PLCB4, ROMO1, RPL10A, RPL12, RPL13, RPL13A, RPL18, RPL18A, RPL22, RPL28, RPL29, RPL3, RPL32, RPL34, RPL35, RPL35A, RPL36, RPL37, RPL37A, RPL38, RPL39, RPL41, RPL6, RPL8, RPL9, RPLP1, RPLP2, RPS14, RPS15, RPS15A, RPS17, RPS18, RPS19, RPS2, RPS21, RPS24, RPS25, RPS26, RPS27, RPS27A, RPS28, RPS29, RPS5, RPS9, SLIRP, SMOC2, SRP14, SYTL2, TIMM13, TKT, TMEM131, TMEM258, TMSB10, TOMM7, UBA52, WFDC2, ZFAND3
Column: 44321_2024_23_MOESM11_ESM.xlsx-GC-gene

Genes (9): EARS2, IFIH1, IFIT3, PARP9, RMDN2, RTL10, SLC25A15, TXN2, VWA8
Column: 44321_2024_23_MOESM18_ESM.pdf-0-Unnamed_0

Genes (53): ANLN, APBB2, AQP5, ASCL2, ATAD2, BRCA1, BRIP1, CCNB1, CCSER2, CDK1, CENPE, CENPF, CENPP, CKS2, CLSPN, DLGAP5, DTL, ETS2, FAF1, FAM111B, GPHN, H4C3, HELLS, HMGB2, HSP90AB1, KPNA2, LEFTY1, LGR5, MCM10, MCM3, MCM4, MCM6, MKI67, MMS22L, MSH6, NPM1, OLFM4, PCNA, POLA1, PRIM2, PTPRD, RGMB, RPL6, SLBP, SORBS2, STARD13, TESC, TOP2A, TPX2, TUBB4B, UBE2C, UBE2S, ZNRF3
Column: 44321_2024_23_MOESM18_ESM.pdf-3-SMOC2

Paper: PMC10940301 (part 4 of 4)
